Gene lists read by software from the paper's tables and supplementary files (Rummagene). Names were converted to human gene symbols, whatever the organism studied; row order is not kept.

Genes (6): ALB, CASP3, EGFR, HSP90AA1, MMP9, SRC
Column: fgene-15-1507606.nxml-TABLE_2-Gene_name; fgene-15-1507606.nxml-TABLE_4-Target

Genes (40): AKT2, ALB, ANXA5, AR, BCL2L1, CASP3, EGFR, ESR1, F2, GRB2, GSK3B, HMOX1, HSP90AA1, HSP90AB1, IGF1R, IL2, JAK2, KDR, KIT, MAP2K1, MAPK1, MAPK14, MAPK8, MDM2, MET, MMP2, MMP9, NOS3, NR3C1, PARP1, PGR, PIK3R1, PPARA, PPARG, PTPN1, PTPN11, REN, SOD2, SRC, XIAP
Column: fgene-15-1507606.nxml-TABLE_3-Gene_name

Genes (141): ADAM17, ADAM33, ADK, AGXT, AKR1B1, AKT2, ALB, ANXA5, APOA2, AR, BCHE, BCL2L1, BLVRB, BMP2, CA1, CA2, CASP1, CASP3, CASP7, CCL24, CCNA2, CD1A, CDK2, CHIT1, CMA1, CRABP2, CSK, CTSB, CTSK, CTSS, CYP19A1, CYP2C9, DCK, DHFR, DHODH, DPEP1, DPP4, DUSP6, EGFR, ELANE, EPHB4, ESR1, ESR2, ESRRA, F10, F2, FABP5, FECH, FGFR1, FGFR2, GART, GC, GRB2, GSK3B, GSR, GSTP1, HCK, HMGCR, HMOX1, HSD11B1, HSP90AA1, HSP90AB1, HSPA8, IGF1R, IL2, INSR, ITGAL, ITK, JAK2, JAK3, KDR, KIT, LCN2, LTA4H, MAOA, MAP2K1, MAPK1, MAPK10, MAPK14, MAPK8, MAPKAPK2, MDM2, MET, METAP2, MME, MMP12, MMP13, MMP2, MMP3, MMP8, MMP9, MTHFD1, NOS3, NQO1, NR1H2, NR1H3, NR1H4, NR1I2, NR1I3, NR3C1, NR3C2, PARP1, PDE5A, PDPK1, PGF, PGR, PIK3R1, PLA2G2A, PLK1, PPARA, PPARD, PPARG, PPIA, PRKCQ, PROCR, PTPN1, PTPN11, RARA, RARB, RBP4, REN, RORA, RXRB, S100A9, SEC14L2, SERPINA1, SHBG, SOD2, SRC, SYK, TEK, TGFB2, TGFBR1, TGM3, TTPA, TTR, TYMS, VDR, WAS, XIAP, ZAP70
Column: DataSheet3.xlsx-Sheet1-gene

Genes (135): ADAM17, ADK, AGXT, AKR1B1, AKT2, ALB, ANXA5, APOA2, AR, BCHE, BCL2L1, BLVRB, BMP2, CA1, CA2, CASP1, CASP3, CASP7, CCL24, CCNA2, CD1A, CDK2, CMA1, CRABP2, CSK, CTSB, CTSK, CTSS, CYP19A1, CYP2C9, DCK, DHFR, DHODH, DPEP1, DPP4, DUSP6, EGFR, ELANE, EPHB4, ESR1, ESR2, ESRRA, F10, F2, FABP5, FECH, FGFR1, FGFR2, GART, GC, GRB2, GSK3B, GSR, GSTP1, HCK, HMGCR, HMOX1, HSD11B1, HSP90AA1, HSP90AB1, HSPA8, IGF1R, IL2, INSR, ITGAL, ITK, JAK2, JAK3, KDR, KIT, LCN2, LTA4H, MAOA, MAP2K1, MAPK1, MAPK10, MAPK14, MAPK8, MAPKAPK2, MDM2, MET, METAP2, MME, MMP12, MMP13, MMP2, MMP3, MMP8, MMP9, MTHFD1, NOS3, NQO1, NR1H2, NR1H3, NR1H4, NR1I2, NR1I3, NR3C1, NR3C2, PARP1, PDE5A, PDPK1, PGF, PGR, PIK3R1, PLA2G2A, PLK1, PPARA, PPARD, PPARG, PPIA, PRKCQ, PROCR, PTPN1, PTPN11, RARA, RARB, RBP4, REN, RXRB, S100A9, SERPINA1, SHBG, SOD2, SRC, SYK, TEK, TGFB2, TGFBR1, TTR, TYMS, VDR, WAS, XIAP, ZAP70
Column: DataSheet1.xlsx-degree-name; DataSheet1.xlsx-degree-shared_name

Paper: PMC11652534
